Paper: PMC10359538
Gene lists read by software from the paper's tables and supplementary files (Rummagene). Names were converted to human gene symbols, whatever the organism studied; row order is not kept.

Column: gutjnl-2022-328845supp003.pdf-1-Target_gene
Genes (10): TAPBP, CCND1, ACTB, TNFSF10, CXCL3, CXCL5, CXCL1, OPN1SW, TAP1, IL6
